Gene lists read by software from the paper's tables and supplementary files (Rummagene). Names were converted to human gene symbols, whatever the organism studied; row order is not kept.

Genes (14): ACBD3, SHMT2, H2AC20, H2AX, HADH, CPPED1, H2AJ, MACROH2A1, RPL17, GAPDHS, RPS17, MIF, RPS8, RPL27
Column: v1.xml-Table_IV-Gene_ID

Genes (6): LHX9, TMPO, PIWIL1, HNRNPU, PDE2A, MYBBP1A
Column: v1.xml-Table_V-Gene_ID

Genes (23): MYBBP1A, GAPDH, ACBD3, PFN1, MAT2B, PIWIL1, SHMT2, H2AX, PPIL1, TMPO, MACROH2A1, RDH5, PDE2A, TLN1, OIP5, HNRNPU, SHMT1, AHNAK, RPS5, LHX9, KCNN3, MIF, SLC39A10
Column: v1.xml-Table_VI-Gene_ID

Paper: PMC3201737
